Source: Rummagene, which extracts columns of genes from supplementary tables. Genes are given as human symbols even where the study used another organism, and not in the table's order.

Genes (1471): MARS2, PFN1, AHCTF1, ELP3, RPL27, BRAF, TNFSF4, HEMK2, WDFY4, PMAIP1, TMEM106A, SLC10A3, SLC25A4, TXNIP, OBI1, UQCC4, INTS14, PTPDC1, LEF1, PALB2, ZNF136, LDAH, TAB2, UBXN10, TAF4, FIRRM, SCD, TPRA1, LRR1, PLD6, TARS2, KLHL8, NECAP1, RPL34, UTP18, UPF3A, RAB7A, PMVK, NOA1, ALG1, PDGFRA, FGFR1OP2, ETF1, LONP1, SERBP1, ELAC2, MCM5, INTS12, TXNRD1, FASTKD2, ZNF41, ZBTB1, GFI1, GNPTG, AGA, RPS29, CEP350, AURKAIP1, CSDE1, POLD2, IMP3, DHPS, LDLRAD4, FSIP1, KRT80, SLC39A13, UMPS, USP18, ZBTB44, REV3L, RNF121, ACAD11, RBPJ, MDM2, ZC3H6, RPL23, GSS, TTC32, SLC60A2, TRAPPC6A, ABL2, KLHL20, BFAR, SLC35F5, PLAC8, PTPRCAP, FAM133B, ESYT2, DCP1A, OIP5, FOXK2, RBBP6, TAF6, RPS7, EPB41L3, TAF8, ADO, CD79B, CUL4A, HSP90AA1, FNTA, GABPB2, HCLS1, TFAP4, SUPT3H, CD109, FAM120B, SLC71A1, SPAG16, THUMPD3, NDUFAF1, NTMT1, TRDMT1, NDC1, ZNF345, JADE2, TNPO2, ACTR3, KLHL21, TGS1, FXYD2, RBBP5, NANS, MAK16, FAM240C, WDR45B, TMA16, GTF2H1, XYLT2, PLPBP, TP53BP2, H1-2, CHM, IKZF5, RPRD2, TFB1M, MRPS7, PSMA6, ZNF160, H4C2, SLC43A2, CIAPIN1, MTIF2, INTS5, SENP6, TRIM22, ZNF787, SRRM1, ZNF764, SLC2A11, HPD, OSBPL1A, ATXN2, BZW1, FNDC3A, HMHB1, RAB5IF, SMC5, HSPB1, CD84, INTS9, EIF3G, ZNF219, ZNF707, TTC14, TSLIG3C, PLEKHA6, KRTAP13-3, UBA52, CAMKMT, USP9X, LIN7C, OR6J1, CFLAR, MCM2, MRPL20, RAPGEF6, ZSCAN31, FNDC11, FKBPL, COQ8A, GABPB1, RPS19, RPL26, PCIF1, IGLL1, GLOD4, FAM76A, LEPROTL1, PCM1, TMEM97, NME1-NME2, ZFP64, SPOPL, RNF149, SLC7A11, IL1R1, PEX1, POLR3A, MRPL44, DDHD2, DPY19L4, SNRPD1, APOOL, SUFU, MBTPS2, MPP7, BRIP1, TIMM8B, SPRED1, CHCHD1, IQGAP2, NCOR1, SH3BP2, BUD23, AK4, ZFC3H1, OGDH, MYBL2, STX4, LPXN, STAG1, NDUFC2, KLHDC7A, HSPA4, DDX39B, CYREN, LMBR1, RPS6KA4, ZNF410, CEACAM21, ZNF614, SLX9, MRPL52, FDXR, MED28, CLTC, PANK3, SEMA4B, AAR2, DNTT, TIA1, CBFA2T3, BEST3, TUBA8, ABI1, H2BC4, DDX55, ZNF397, SCML2, PDHB, SCAND1, WAPL, ELOVL6, TCF12, ELF2, POLA2, ATG12, SUGT1, RBM8A, TADA2A, SERPINE1, RAD51C, IPPK, ATP5MC1, MRPL34, IFT46, TACO1, DNAL1, BLOC1S6, PTCH1, IFI16, CCDC32, YPEL5, PRRC2C, TARBP1, ZNF615, LY6G5C, CTSC, ZC3H15, MYD88, SF3B4, TEX10, AKAP1, ATF7IP, SASH3, PICALM, STAP1, NSFL1C, PLEKHM3, RHOBTB3, TTF1, EIF4G1, CNP, QPRT, ERP29, SREK1, ODAD1, KCTD5, CUL5, DFFA, POLR3B, SPMIP4, DDX60, NIPSNAP3A, BAX, TCP11L1, H3C1, FBXL4, SP3, KBTBD4, RBM33, MRPS18B, SLC20A1, TAF11, RTP3, CSRNP1, SUGP2, LY9, SMIM7, NKRF, E2F3, GARS1, NINJ2, HERPUD1, KCNN3, SMIM15, ZNF384, ITSN2, CD248, HSPD1, SMC1B, DZIP3, NBN, C2orf69, CD320, IBA57, ZCCHC8, ATF1, UBE2V2, SLC2A5, GTF2I, ERLIN2, HSBP1, PTPRE, SMIM19, BIN2, CHSY1, FAM135A, EHD1, DCTN2, RUFY3, RUFY1, MPLKIP, NFKBID, GPX1, DGUOK, LTO1, BCLAF1, VIPAS39, TBC1D19, MAP2K3, YPEL1, MGME1, LNPEP, TRAF3IP2, DCAF15, SLX4IP, TMPO, CDKN2AIP, RBM26, GOLGA3, HDAC9, RCOR3, RBL1, DDX6, GTF3C3, TTLL12, MAP3K7CL, AGL, ASXL1, E2F1, ZBTB18, EXOSC10, KDM2B, RSAD1, HOMER1, EPM2A, DCAF11, ZBED4, BHLHE40, ZEB2, H4C9, NDUFA7, SLC22A16, RGS16, SNX12, STK38, HMGN3, HDHD5, ARHGAP35, MPHOSPH6, ATF2, SLC1A3, EIF1AD, WRAP53, SELPLG, TACC1, CALHM6, GLCE, NAA60, CPSF2, SLC25A10, SETD7, ETFRF1, SLFN13, UNKL, HNRNPK, P4HA1, BNIP3, SMARCAL1, ZCCHC4, TUBA4A, OSGEPL1, COQ3, SCP2, ADAT1, TBC1D5, ZBTB45, RSRC2, FOXRED2, SUMO2, TAB3, DDX46, SLC2A4, VPS33A, RNMT, SMARCA2, GSPT1, NKD1, ZNF559, CPNE7, ABCF1, B4GALT7, CFAP70, CREM, MBD3, ATP5PB, UBE3B, DECR1, PDZD11, SLC25A36, MAP3K3, MRPL48, HNRNPAB, CLPX, PPP4R3B, BRCA2, GRN, TANK, SLC29A1, YAE1, MEF2D, KCNK3, MAU2, ERGIC1, MRPL3, ZMYM1, GGNBP2, DMAP1, SLIRP, RNF44, CHST12, ARHGEF18, METAP1D, MAGOHB, NDUFA11, SETDB2, RB1, VPS37B, ZNF507, KIAA0586, PXT1, RC3H2, ANXA11, EEF1A1, CTPS2, CLCN7, NEIL1, CLK1, HNRNPA0, PRPF6, PPP2R1A, RSF1, TAF1B, FEM1B, NOC3L, RBM4B, PIGQ, NSMAF, KDM4C, COPB2, TOP3B, SEC14L1, C11orf58, PTGES3, SLC25A33, SLC25A35, VPS13B, TSEN15, HDGFL3, NEIL2, TCF4, TIMM10B, RUVBL1, GPATCH1, PPP1R16B, SERTAD2, ZNF317, GOLGA4, HSP90AB1, GPBP1, UBE2D2, OSBPL11, GNG14, CEP76, ANKRD30B, BMP2K, ATXN2L, ZNF148, LRCH3, DIAPH1, TMSB4X, GGA3, SMIM12, GSTO2, ARID1B, GFPT1, PTCRA, NDUFB9, KSR2, GRWD1, LTV1, MZB1, SLC39A8, ISG20, TNRC18, MRPL16, ZNF217, CSNK1G3, PSIP1, COPS4, RNF169, PSMB8, ZNF566, ZNF346, RRP15, FARSB, AFG1L, JUP, TGIF2-RAB5IF, USP3, DPYSL2, ZNF248, MED1, MDM4, NELFA, DORIP1, GSN, TSG101, DCAF8, PWWP2B, LNPK, PUM3, AP3S2, ATF3, IRF2, PARP15, ZNF331, C14orf93, SMDT1, JMJD4, HNRNPA1, NGRN, CDKAL1, TBCCD1, HCFC1, H4C11, RXYLT1, DHFR, ANGEL2, LATS1, TMEM268, RTTN, LRRC26, SAR1B, ITGB3BP, RPL7A, IGHMBP2, TET3, HERC1, ADORA2A, TGFBR2, HELLS, NAPEPLD, FBXO41, TRA2A, DDX20, MRPL15, PAN2, GINS4, CCNC, SPPL2A, ZNF770, NEU3, GAPDH, SUV39H1, LRSAM1, GIMAP8, CYBC1, KEAP1, ARHGEF2, SPG11, HNRNPH1, BLOC1S2, DNAJC7, FUT7, CPSF6, TSLIG3B, SLC16A7, EIF4H, ADAT2, TOR1A, RHBDD3, HIRA, LRRC56, HYLS1, CEP152, RGS5, PRKD2, RSL24D1, GGA1, HPF1, PPM1D, MAD1L1, ZNF84, PGP, BLK, UBE2L5, MEF2C, STAT1, ZBTB2, PHF5A, H1-3, PRKAG2, WDR73, MTHFD1, CHMP1A, RMND5B, HSD17B11, PTPA, SLC16A11, WDR36, MC1R, FPGS, MTCP1, RIPK1, REPIN1, PKM, PTPN22, NXN, APBB1IP, BMS1, IMPA1, COA6, RPS9, KIAA1191, SGSH, STXBP3, PHYHD1, RFC3, TBCA, ARHGAP25, DNAJA3, CES5A, ALG3, KAT6A, IFIT2, MCM4, PCYT1A, SRF, CASP8, ZNF276, PIMREG, PPA2, TMEM86A, RBCK1, RPS6KC1, MRPL58, C12orf57, TNFRSF1B, DYNC2I2, MTRF1, TSR2, KANSL1, LSM5, GCA, GOLGA1, MCEE, MLST8, ATP7A, SCFD2, EEFSEC, SRP19, HIVEP2, POLI, TMEM18, SNRNP35, MRPL39, PPP1R18, ADA2, HPS4, KRI1, ABHD2, LYPLA1, TUT4, PTAR1, RPRML, POU2AF1, KRTAP16-1, RPF2, H1-5, DTX3L, NDRG1, SKIL, UNK, NUDT8, RALA, STAG2, SSBP2, PXK, ZCCHC3, WASF2, ZNF398, NDUFS2, YIPF4, ABCB4, RPL36AL, MAPK1, PPM1A, DNPH1, MYL6B, DMXL1, PRDM15, MTMR1, KBTBD2, ZWILCH, UNC79, ETV6, SRSF10, TSC22D1, DTWD1, SCAMP5, RPS27L, NADK, NFYC, TIAL1, JOSD1, DENND4B, ASXL2, SCAMP4, N4BP2, VAMP4, ZBED11, DUSP6, DRAM1, TMEM140, SMIM30, RYBP, ZNF618, RBM28, GBA1, NMI, DDX50, PTPN4, PSMB2, WDR27, NKTR, C2orf42, NDUFB3, SLC30A6, KAT7, POLE3, KNSTRN, PIK3AP1, SUB1, HSPH1, NDUFA13, TEFM, ALLC, PRPF40B, CRTC1, ANKRD13C, SNRNP27, TAF13, ACP2, KCNH8, HES1, NCAPG2, TTC33, LSM14A, SNRPA1, FRYL, SENP7, SLC25A26, SF3B5, POGZ, FCHO1, GPR176, GTF3C5, FBXO5, PRKAG1, CNOT1, ACSF3, OR2B6, POLDIP3, IRF1, SPAG5, SMAD7, SUPT7L, RNF103, BANK1, PNPLA8, ATF4, RIOK2, RAP1GDS1, MYL12A, XKR6, EGR3, URI1, ERH, REXO4, SMYD5, ZNF175, TAF7, C11orf24, HIF1A, HAPSTR1, RAB33A, GABARAPL1, MRPL51, HMGA1, SPG21, ARPC4, TOMM20, RAB22A, ECHS1, MTF2, TLE5, SF3B3, CHEK1, NR1D2, FANCG, PPCDC, SMG7, APOL2, BCAS2, CD2AP, S1PR4, PPP2R5C, HEXA, TXNDC15, AGPS, ZNF629, NCOA3, MRPS15, RAD50, BANP, CXXC1, ZNF367, ZNF573, MGAT1, TGFBRAP1, TRAPPC2, JADE1, ZC3H8, UFC1, UBA3, ESR2, BTBD19, KCNQ5, MCAM, LIMD2, NAT16, HSF4, JRK, H4C3, KPNA5, HAUS8, DDX17, SUCLG1, SAV1, CALM1, THAP7, TWF1, SDE2, SNRNP70, APOLD1, DNA2, HASPIN, USP47, SYNRG, H2BC5, ZMYM3, ZKSCAN2, CRYZ, ASB1, FERMT3, SEC61A1, NDUFS7, RPL27A, XPO6, DCUN1D5, USE1, TMEM245, SHPRH, MATR3, EXOSC4, RASSF3, GLRX, SMARCAD1, RPS15, CCAR2, BBS1, IFRD1, KIF5B, POP7, METTL17, EIF3A, ZNF350, EEA1, CRB1, DRG2, CUL3, JOSD2, UBIAD1, TOR1AIP1, CAPZB, PACSIN2, NOAZFP, THAP1, ZKSCAN5, INO80D, EFHC1, TGOLN2, H4C8, TTC17, MASTL, KDM1A, RIMKLB, WDR6, TTLL9, ARID1A, MRTFB, ATPSCKMT, USP40, MRPS14, ZFAND5, RELCH, VPS52, ATRIP, ZFAT, DCAF10, CD68, SUPT5H, ZNF195, LRRC14B, PSMA1, IFT80, DDX1, EZH2, TFG, TBL1X, TMEM70, DAXX, GPATCH2, KHDRBS1, WDR31, MYO1C, COQ5, ZBTB10, NIBAN3, GMPPA, MARVELD1, OSTC, DERL2, ZNF670, COMMD2, CCNT2, EPRS1, METTL18, PLS1, SLC22A11, MRPL47, ARL1, BID, CHRNA1, MNAT1, STMN1, FIP1L1, RASGRP2, MRPL1, PDRG1, C18orf21, AP1M1, PARP4, C14orf132, PCMTD1, RFESD, PEX12, RHOH, NIPAL2, SEPTIN7, UBALD2, COPS3, LILRB4, DDX60L, COPS5, OXA1L, ULK3, FBXO28, ZNF316, ADNP, RCCD1, RNF7, CASC3, SCAF11, CD79A, RPS2, DIPK1A, NEK4, TTC19, ATF7, UBXN4, MDH1, GPR19, EIF5, PALM2AKAP2, CACYBP, SMC1A, VDAC3, PDCD4, PLAGL2, VWCE, MBNL1, NOP14, VEZF1, SMYD3, RPL10A, LAS1L, CAB39L, IRAG2, PIN4, MED18, CHAMP1, HMOX2, TAPBP, OARD1, RNF6, NUCKS1, COASY, RNPC3, TAF2, PTRH2, RNF187, PELI3, TBL1XR1, NDUFAF3, NR1H2, RPL14, TRABD, ACTMAP, SDR39U1, CENPP, MRPL30, ERLIN1, KATNB1, NMD3, SPIDR, EXOSC8, PARP12, MICU2, CAPZA1, HIBADH, CITED2, HSF2BP, WBP1L, FRA10AC1, PSAT1, DNAJB2, KAZALD1, ATP6V1H, RPL6, NEK6, XRCC5, EIF4A3, BRWD3, PCF11, DNAJC2, NPLOC4, UHRF2, MKRN3, LYRM7, MRPL12, PDE12, MTDH, CCDC25, F2RL3, GRB2, HEXIM1, GHRL, PSMF1, SMAD1, TIMELESS, TEX264, VNN1, SYP, PHF12, CCT8, TFRC, MDC1, PFKM, DDX54, SLC41A3, ETFA, PUF60, SLU7, PPM1G, SLC20A2, RASSF5, C15orf62, USP54, TREX1, RPS6, CENPK, POLR2E, SKA3, CHUK, NCAPG, RAG1, COG4, DENND6A, VPS51, FUBP1, TRIP4, ZNF391, CYC1, EME1, MRPS18C, LPAR5, ALKBH5, SIL1, ARHGDIB, TXNL1, LAMP1, GDI2, EBP, MARCHF6, DDX19B, CHURC1-FNTB, JRKL, ZNF414, SIRT5, SBNO2, EXO5, MBTPS1, FAM117B, MX1, MOB1A, HM13, TBC1D14, MIS18BP1, PDE4A, RFC5, NAA35, LCORL, ZNF878, PARP10, TGIF1, TAF12, RBM5, HSPA9, GSTO1, BNIP3L, PRDX4, GORASP2, NCOA4, SH2D4B, PURA, MTMR9, POLE, RPL37, ZER1, DCLRE1A, ARFGEF1, MTMR6, TAF5, SLC25A13, KNL1, ZNF22, NSUN4, ZNF850, ZNF518A, RICTOR, SORBS3, RPS12, NCOA7, LSM14B, CST7, BAZ2B, CLEC14A, EDC4, AGK, PRPF38A, RCN2, RASGRP3, TRIM2, SPDL1, REST, MIGA2, TDRD3, MMS22L, GPN1, ZNF263, ZNF837, H6PD, GTF3C2, ANAPC4, ASH2L, CLDN12, MRPL40, NCOA2, PRR13, TAOK3, FUS, ZC3HC1, PLBD2, RBM34, IPO9, RPF1, RAB1B, POGLUT1, ASPSCR1, XXYLT1, MAF, RPL7L1, HNRNPUL1, H2BC17, ARRDC2, AATF, DCAKD, ERG, CCNL1, ADGRE2, MYO19, ZFP36L1, NUP35, ATR, SIPA1L1, ACSS1, ZBTB40, CTPS1, PPP1CC, PRELID3A, SRSF5, MLKL, P2RX7, GTF3C6, UQCC6, MFSD8, ZNF254, SRSF3, ZNF337, MYBPC2, COPS7B, NPY, ILF3, CEMIP2, TZMP1, ATP8A1, ZMAT2, YEATS2, SAAL1, MKLN1, VPREB1, NFATC3, CYTH1, RPE, ANKRD40, DARS1, PSMD10, ANGEL1, GET4, NSL1, PPT1, CUL1, ZNF766, PARP9, SMNDC1, CDCA7, SGO2, TAB1, SSR1, SLC35B4, TNRC6A, SNF8, ETAA1, DNTTIP2, MLH1, UPF1, HECTD2, JAK1, ZNF689, DDI2, PLEC, EPC1, TEF, RAG2, EEF2K, UBE2B, COX20, CMIP, IPO8, COPG1, CCDC171, CBX3, ZDHHC4, METTL8, NPTN, UBE3A, MYL6, MICOS10, ZFP91, KLF13, NOL11, FBXW11, NDUFAF5, EIF4E2, CARHSP1, RHOG, RHOF, TM9SF4, PSMC2, KCNAB2, SH3PXD2A, ARK2N, LCN8, ICAM1, METTL5, OXR1, TEC, NPM1, IL18RAP, RAN, ABCC10, CCNG2, MRM2, NRBF2, SH3TC1, ANAPC5, LRGUK, SNRPC, CDC25B, VPS54, TMEM242, RAD54L2, RACGAP1, GEMIN7, PPP1R3B, LAMC1, VPS11, ENTPD5, POU2F1, ATP2A3, CLYBL, EEF2, MND1, TTC4, TMEM41B, ATG4D, XKR4, RCC1, GPATCH3, UBR3, SRRT, ARRDC4, METTL16, TRPM2, EIF2S2, LUC7L2, HDGF, TRAPPC6B, NIF3L1, ANP32E, MCU, AGBL3, PHB1, CLPTM1, ZNF408, MYEF2, FAM20B, ICMT, SEPTIN9, RAB3GAP1, SMG8, NFATC4, AP3B1, C6orf89, PPARGC1B, PPID, NUP107, KDM1B, SLC39A7, GADD45GIP1, NUCLEOLIN, AKAP10, PHIP, ITGA4, LPIN2, NSUN3, MRPS34, DCAF6, CGGBP1, MXD3, MX2, TRAP1, CDC40, SMARCD2, ZNF420, IDNK, TENT4A, HENMT1, DHX37, CCNJ, AKR1A1, TNFRSF14, SELENOT, RNF4, ZNF106, KPNA4, CLN6, TROAP, USP36, DLST, CCDC62, KLF10, SAXO1, FBXO4, NDUFB2, HSPBAP1, CDK6, C5orf24, TBC1D15, ARPP21, DENND2D, IST1, YJU2, DRG1, NMNAT1, FEM1C, MT2A
Column: mmc1.xlsx-1kb-Nearest_Ensembl

Genes (1472): KHDRBS1, PTRH2, SLC22A16, DHX37, STMN1, C14orf132, CENPK, SDE2, NCAPG2, FIP1L1, PPA2, SELPLG, CHST12, KAT7, CCDC32, ZNF559, MBD3, TNFRSF14, SLC25A36, ZKSCAN2, ZMYM3, SCNM1, LYPLA1, SNF8, EEA1, SLC20A1, DNAJA3, NPLOC4, KAZALD1, HEXIM1, DHPS, ZNF175, NEU3, CNP, CUL4A, HM13, COPS3, ICMT, SRRT, GINS4, SF3B5, DERL2, MRPS15, METTL17, MRPL16, SDR39U1, GHRL, MRPL20, SMIM15, EBP, LEPROTL1, UQCC6, ARPP21, XKR6, TEX264, POLE, P4HA1, GFPT1, CPNE7, LDLRAD4, BANK1, NFYC, SMC5, RHOBTB3, MAP3K3, RPL7L1, BLOC1S6, REST, OARD1, SEC14L1, SMIM12, SUFU, SUPT3H, PEX1, CDC40, HEMK2, PTPRCAP, VPREB1, RNF103, OR2B6, PPM1D, TOR1AIP1, FANCG, AAR2, OBI1, ZNF629, AGPS, NOA1, NDUFC2, MLKL, GLOD4, KIAA1191, IFI16, IMPA1, CAB39L, PICALM, MYO19, ZC3H15, KNSTRN, UBXN4, SLC16A11, GBA1, MED1, MARVELD1, TRIM2, HNRNPA0, EIF4G1, ZNF408, CD79B, RHOH, CD109, LEF1, TBC1D14, THUMPD3, CRYZ, N4BP2, NDUFA11, TOP3B, RAB33A, PARP15, RFESD, FUBP1, RFC3, POLA2, COX20, PIGQ, RIPK1, GIMAP8, CLN6, NDUFAF1, PLBD2, ZNF331, ZNF195, UBE2D2, EIF4H, CHRNA1, BRWD3, CXXC1, USP47, UFC1, INTS14, RUVBL1, TMPO, SUMO2, PLAGL2, PCIF1, WDFY4, SLC43A2, SLC25A35, GPBP1, DCAKD, PSMA1, DNAJB2, ECHS1, ZNF219, H6PD, GPR19, PRRC2C, SRRM1, JADE2, LAMP1, SCAMP5, KLF10, MBNL1, ATF1, SLC20A2, PRKAG2, LNPEP, ILF3, STK38, TSG101, MX2, PEX12, MED28, EXO5, KDM4C, TBL1X, REV3L, DRG2, SLC7A11, ZCCHC8, OSTC, FUT7, USP54, TCF12, TARS2, CUL3, ASPSCR1, IRF1, AP3B1, DZIP3, DCAF6, ATP2A3, MRPL51, RAB5IF, IPPK, DENND6A, SF3B4, GPR176, MAPK1, RPS2, KRI1, HDGFL3, LSM5, MRPL3, CLCN7, ACSS1, TMEM245, RASSF5, XRCC5, UMPS, CLTC, ZNF160, CD320, MCEE, NADK, SASH3, FXYD2, RNMT, ZNF316, TEX10, TXNDC15, SMARCD2, TLE5, MYD88, RPS15, PTCRA, TSLIG3C, TTC4, UNKL, ZKSCAN5, CFLAR, AHCTF1, RICTOR, CLEC14A, GRWD1, FNDC11, POLD2, MBTPS2, PARP12, CENPP, DDX50, KANSL1, ZCCHC3, POLR2A, RUFY1, ZEB2, BRAF, ERLIN1, ZNF787, DNAL1, COPG1, TBL1XR1, C5orf24, ADGRE2, MRPL1, UBIAD1, PELI3, TMSB4X, BHLHE40, ZNF689, MT2A, TRABD, ANAPC4, NELFA, IGLL1, BAX, EIF1AD, PLEKHM3, ETFRF1, UQCC4, BUD23, SH3BP2, TAF13, ZNF707, RNF169, POGLUT1, TSC22D1, XYLT2, SMC1A, ARK2N, RBBP6, PARP9, SREK1, YPEL5, TBC1D19, ETV6, HSPA9, MXD3, ZBTB10, TNPO2, RBPJ, MGME1, ULK3, DFFA, USP9X, ZNF148, RAPGEF6, SIPA1L1, BMS1, SLC35F5, NRBF2, ZC3H8, USP3, CFAP70, WAPL, CHCHD1, RTP3, ZER1, THAP7, PPM1G, RAB3GAP1, COG4, PRR13, PAN2, RMND5B, PSMF1, MPP7, LY9, ZNF566, SMIM19, ELP3, FEM1C, SPOPL, YPEL1, SMIM7, XKR4, SAAL1, CHUK, ABHD2, EPM2A, MTRF1, DECR1, TAB3, CRTC1, FAM120B, IL18RAP, SMIM30, CARHSP1, MICU2, WDR31, TGOLN2, UBXN10, RPS6KC1, RGS16, FNTA, SPG21, CTSC, KCTD5, SLC25A13, KPNA5, SENP6, TET3, LUC7L2, NCOA3, ACTR3, SUV39H1, LRR1, CRB1, LDAH, AFG1L, ACAD11, H1-3, ADO, FEM1B, PIMREG, KDM1A, ZMAT2, MAP3K7CL, TTC17, STAG2, CASC3, MFSD8, H2BC5, MICOS10, HERPUD1, FIRRM, RYBP, RTTN, IFRD1, AKAP1, COASY, ADAT2, OR6J1, ZBTB44, MPHOSPH6, EIF4A3, SLC41A3, JMJD4, CSDE1, PALB2, UHRF2, NCAPG, NUDT8, EIF5, SLC25A26, RC3H2, FPGS, PPT1, ACTMAP, TFG, RBBP5, ARHGEF2, GRB2, MZB1, UBE2L5, PSMB8, DRG1, BBS1, TP53BP2, TTLL12, IGHMBP2, ARFGEF1, TDRD3, WDR45B, MAU2, EPC1, SSR1, H1-2, CHSY1, CCNT2, SUB1, ZNF766, AURKAIP1, PLAC8, FSIP1, ZNF248, SLC1A3, SIRT5, FNDC3A, RNF121, INO80D, SNX12, TRAF3IP2, KLHL20, MRPL47, PCMTD1, TGFBRAP1, APOL2, HIRA, SLC22A11, INTS5, BNIP3L, ZNF878, TCP11L1, ANKRD13C, NDUFA7, SCAF11, FUS, NAA35, GABPB2, SMAD7, GOLGA1, SLC30A6, PRPF40B, PRPF38A, PSMA6, TOMM20, NDUFB3, PPP1R18, YIPF4, RIMKLB, KEAP1, APBB1IP, PLS1, SIL1, TSLIG3B, ANP32E, CEMIP2, CUL5, NPM1, MND1, TAF4, ARHGAP25, HSF2BP, RHOG, SRP19, UNC79, RSL24D1, OSBPL11, DHFR, DDX46, RNF149, GSTO2, TWF1, TACO1, TMEM18, SMG8, HPD, PTCH1, AGK, RAD51C, MMP24-AS1-EDEM2, ZNF618, PURA, CASP8, CD2AP, PANK3, SLC25A4, IMP3, USP36, TOR1A, CEP76, FAM133B, AKAP10, C11orf58, MRPL30, SGO2, MX1, SETDB2, GABARAPL1, ALLC, DENND2D, SLFN13, GRN, SLC35B4, SELENOT, EIF3G, TMEM242, BLK, FAM117B, FKBPL, MTIF2, TCF4, GTF2I, PPP1CC, PDCD4, TRA2A, SAXO1, ANAPC5, CLPTM1, TMEM140, MYEF2, SNRPC, DDX6, GEMIN7, MRPL48, MTHFD1, NR1H2, OSBPL1A, SMARCAL1, GPN1, KRT80, ISG20, TBC1D5, PIK3AP1, PHF5A, NEIL2, SPMIP4, ZNF615, NIF3L1, SSBP2, NOL11, NEIL1, CCNC, ADA2, EDC4, KCNH8, SRSF10, RAD50, PTGES3, LRSAM1, CREM, ZFAT, REPIN1, SERBP1, RPS12, IPO9, SEPTIN9, MC1R, ZSCAN31, ATF7IP, HNRNPH1, NCOA7, SLC60A2, FAM20B, TFRC, ICAM1, GLCE, EPRS1, GOLGA4, FOXK2, OIP5, TAF6, DAXX, ARHGEF18, RPS19, SERTAD2, PRDM15, CNOT1, UPF3A, DDX55, DDX60L, OSGEPL1, MEF2D, CHEK1, DDX39B, RAD54L2, TAF2, TTC19, NOAZFP, YJU2, SKIL, ETAA1, TIMELESS, NCOR1, DTWD1, ZNF367, TGFBR2, POU2AF1, C2orf42, FOXRED2, JOSD1, TREX1, SUGT1, PKM, RCN2, WRAP53, E2F3, USP18, NIPSNAP3A, GPATCH2, H4C2, ZC3H6, NXN, DDHD2, MMS22L, VPS13B, KLHL8, KSR2, TAF11, RBCK1, AGBL3, SLU7, TAF1B, TRIP4, ABCB4, TZMP1, ARRDC4, CTPS1, KDM2B, ZDHHC4, TGIF2-RAB5IF, PMVK, BTBD19, LRCH3, C18orf21, UBA3, ATG4D, ZNF384, TENT4A, PPP2R1A, MRPL58, VPS11, SNRNP27, RAB7A, BRCA2, CLDN12, LCN8, OXR1, MRPL12, IBA57, FBXO4, DCAF15, MYL12A, ZNF573, KATNB1, MKRN3, PHIP, ZNF397, HES1, ARID1B, SMYD3, LIMD2, MCAM, ZBTB2, ZBTB40, PACSIN2, FBXO5, MRPL15, MKLN1, C14orf93, VPS52, EEF2, SUPT5H, PWWP2B, EZH2, LONP1, DNAJC7, PRELID3A, TAF5, HSD17B11, KPNA4, H1-5, EPB41L3, MGAT1, CPSF2, SLC29A1, CAPZB, B4GALT7, DCLRE1A, VPS33A, AGA, SHPRH, ERP29, PSMB2, TNRC6A, RPS27L, WDR27, ZBED11, ZBTB1, TNRC18, HSPA4, PCF11, E2F1, EHD1, NUCLEOLIN, SRSF3, HDHD5, SRF, RPL27, LYRM7, ATG12, ACP2, COPS5, HCLS1, ABCC10, EIF3A, TGS1, RAG2, TMEM97, NANS, NR1D2, WBP1L, ARPC4, RPL27A, NFATC3, ATP7A, SMG7, GGNBP2, ATXN2L, HAPSTR1, ZNF614, VNN1, SEMA4B, TACC1, EFHC1, RBM26, DDX20, TANK, RHBDD3, CES5A, GADD45GIP1, PPP4R3B, SNRNP35, OGDH, TROAP, SMYD5, RASSF3, ZC3HC1, AP3S2, NFATC4, HAUS8, NPTN, IQGAP2, ATF3, SLC10A3, VIPAS39, PRDX4, MTF2, SH3TC1, DTX3L, SPAG5, PHYHD1, NSL1, MLST8, GSPT1, LTV1, ANKRD40, PTPDC1, QPRT, LMBR1, RPRML, CEP350, KIAA0586, MEF2C, PTAR1, CEACAM21, TUBA8, KCNN3, AGL, KLHDC7A, ZNF420, CAMKMT, NKD1, PARP10, HSPD1, ZNF84, CEP152, HSBP1, RPRD2, LPIN2, TEFM, ZCCHC4, DMAP1, TRPM2, TAB2, EME1, NFKBID, PTPA, GORASP2, F2RL3, GAPDH, BAZ2B, HMOX2, ELF2, CAPZA1, GCA, RB1, NAT16, PNPLA8, MDM2, ZNF410, RBM8A, IKZF5, TPRA1, ZNF764, RPL14, RASGRP3, ATP5PB, ACSF3, REXO4, ZNF346, MRTFB, RNPC3, METTL16, IDNK, PCYT1A, ZFAND5, ADNP, MYL6, TEF, ASXL2, ITSN2, COQ3, GFI1, SLC71A1, TIAL1, MIS18BP1, SCD, MTMR1, SNRPA1, TAB1, FASTKD2, CCAR2, TXNRD1, FBXW11, MOB1A, ZNF345, DNA2, DCAF8, HSF4, PXK, PARP4, SLX4IP, KIF5B, SYNRG, PMAIP1, COPB2, TSR2, BRIP1, DNPH1, IFT80, NEK6, TGIF1, SERPINE1, C11orf24, SMARCA2, DENND4B, NSFL1C, ZFP91, YAE1, MPLKIP, KLHL21, TIMM10B, DORIP1, PALM2AKAP2, UBE3A, MIGA2, TARBP1, SUPT7L, MRPL44, DPY19L4, ABL2, DIPK1A, CLYBL, PGP, MYBL2, RPS29, NINJ2, ESR2, CYBC1, TNFRSF1B, LPAR5, INTS12, PXT1, BLOC1S2, JRK, ZNF518A, KRTAP13-3, WDR6, PHB1, LRRC56, ATF7, SCP2, ETFA, ETF1, HSP90AA1, HCFC1, C2orf69, MRPS7, TAF7, ZNF136, CDCA7, HNRNPAB, ANXA11, ASB1, KAT6A, EEF2K, NDUFAF3, ERLIN2, HNRNPA1, RNF4, IST1, H4C8, CBFA2T3, SLC25A10, ZNF22, THAP1, RBM33, RHOF, METTL5, RASGRP2, USP40, RBL1, TADA2A, NGRN, PDRG1, POGZ, RBM4B, GSTO1, MCU, HIF1A, RAP1GDS1, SPDL1, UBALD2, BANP, CDC25B, ODAD1, RGS5, HPS4, COPS7B, MAP2K3, PCM1, CUL1, IRF2, TIMM8B, TMEM268, SH3PXD2A, TAF12, GTF3C2, XXYLT1, GSN, CALHM6, IRAG2, MRPS34, ATRIP, TEC, PDHB, RPL26, NMD3, MRPL34, ITGB3BP, COQ5, JADE1, NECAP1, PIN4, MRPL40, DARS1, GTF2H1, ESYT2, PFN1, MTMR6, MTMR9, STX4, MARCHF6, RPS6, FRYL, HMGN3, TRAPPC2, CSNK1G3, PRKD2, EIF4E2, SAR1B, SRSF5, BEST3, SMARCAD1, DCTN2, HNRNPUL1, ZNF398, SLC2A4, FRA10AC1, DDX1, SLIRP, RNF7, LSM14A, APOOL, PPCDC, NAA60, MAF, GDI2, DDX17, RPE, GLRX, IFT46, NCOA4, RPF2, NKTR, ARHGDIB, VPS37B, RPF1, SKA3, TTF1, MED18, NUP107, MYL6B, RNF44, KDM1B, GTF3C3, DNTT, HSPB1, VPS54, METAP1D, AATF, MDH1, PHF12, NDUFB9, RACGAP1, RSRC2, TBC1D15, UPF1, ZWILCH, ZNF391, ZFP64, ERG, SPAG16, NOP14, SLC39A7, LOC728743, DMXL1, CHURC1-FNTB, VEZF1, TAF8, STAP1, DIAPH1, EEF1A1, BID, WASF2, MAK16, RPL36AL, H4C11, SGSH, SCAMP4, ERH, C6orf89, INTS9, C12orf57, HYLS1, NSUN4, RCOR3, MYBPC2, MTCP1, HSPH1, SH2D4B, HASPIN, ZNF317, ATF2, PLEC, CACYBP, CDKN2AIP, GTF3C5, RSF1, RNF6, ASH2L, RPS6KA4, WDR73, SEC61A1, ATXN2, ENTPD5, KCNK3, NDUFS2, PUF60, KNL1, NDUFA13, BFAR, HMGA1, RUFY3, EXOSC8, HDGF, DCAF10, TMEM86A, NDC1, TAOK3, SLC39A8, CITED2, NOC3L, PLPBP, TTLL9, ZFP36L1, POLR3A, OXA1L, JUP, NDUFB2, SNRPD1, LSM14B, CMIP, LNPK, METTL8, TMEM70, RIOK2, ARID1A, RPL37, VWCE, KBTBD2, RAB1B, ALKBH5, CD84, DPYSL2, SPG11, ATF4, SF3B3, SPPL2A, UBE2V2, POLDIP3, FERMT3, SMAD1, FDXR, TMEM41B, RCCD1, TRAPPC6B, FARSB, IPO8, PTPN22, TMEM106A, NDRG1, ATPSCKMT, DDX19B, SUGP2, VPS51, RPL23, RPL6, POLI, LAS1L, JRKL, GMPPA, GET4, LPXN, SCFD2, NSUN3, JOSD2, UNK, ARRDC2, SCML2, APOLD1, SLC2A11, TBCA, NUCKS1, ZBED4, DDI2, NKRF, MNAT1, KRTAP16-1, ZFC3H1, CYREN, SPRED1, DLST, ZNF217, ASXL1, CBX3, TAPBP, CIAPIN1, H3C1, ARL1, CST7, PSMD10, MRPL52, FGFR1OP2, KLF13, XPO6, CCT8, TRAPPC6A, NMNAT1, ATR, ELOVL6, SUCLG1, SMC1B, USE1, NSMAF, GTF3C6, TMA16, COQ8A, CHAMP1, MLH1, NME1-NME2, ZNF337, POLE3, FAM135A, NTMT1, LRGUK, POLR3B, S1PR4, YEATS2, ANKRD30B, PPID, BZW1, ANGEL1, HELLS, NIBAN3, SNRNP70, FAM76A, IFIT2, SLX9, ADORA2A, ERGIC1, BCLAF1, RELCH, SETD7, LRRC14B, H4C9, SAV1, RBM34, STAT1, TRIM22, MATR3, CCNJ, SMNDC1, LRRC26, SYP, ZNF414, TSEN15, KCNQ5, CD79A, PLEKHA6, HECTD2, PTPN4, CCNG2, PDZD11, BIN2, ZBTB45, LCORL, TFAP4, VAMP4, PRKAG1, SBNO2, LY6G5C, GSS, HIBADH, TNFSF4, LATS1, ARHGAP35, UTP18, NDUFAF5, RAN, ZMYM1, MTDH, PPM1A, ADAT1, POU2F1, CDKAL1, SLC25A33, TUT4, SORBS3, ATP8A1, DYNC2I2, CLPX, TTC14, UBA52, RXYLT1, HENMT1, MYO1C, HOMER1, TXNIP, NCOA2, CHMP1A, SLC16A7, ALG3, ZNF850, MDC1, NMI, HPF1, RNF187, FBXL4, JAK1, TTC33, GABPB1, IL1R1, EGR3, PRPF6, TM9SF4, ZNF263, MDM4, SLC39A13, SENP7, COPS4, URI1, RAG1, MRPL39, ZNF254, ZNF837, PDGFRA, CDK6, CSRNP1, ZNF770, ATP5MC1, NIPAL2, CALM1, P2RX7, NAPEPLD, DNTTIP2, POP7, TUBA4A, CCNL1, SEPTIN7, DCAF11, PFKM, PLD6, MARS2, SMDT1, AK4, PDE12, PUM3, PDE4A, RRP15, EXOSC4, SPIDR, AKR1A1, HSPBAP1, DCUN1D5, FBXO41, UBR3, ZBTB18, MRPS18C, CCDC25, NDUFS7, MAGOHB, ZNF507, CCDC62, ZNF276, LILRB4, GGA3, CHM, DUSP6, ATP6V1H, WDR36, TFB1M, HSP90AB1, DDX60, AP1M1, RALA, POLR2E, ALG1, GGA1, ANGEL2, PPARGC1B, TXNL1, ZNF106, MCM2, DNAJC2, FCHO1, MRPS18B, SCAND1, BMP2K, ITGA4, LAMC1, PPP2R5C, ZNF41, ELAC2, LTO1, HMHB1, CYC1, UBE2B, PPP1R3B, EEFSEC, MASTL, RCC1, CCDC171, CGGBP1, METTL18, MBTPS1, RFC5, MCM5, DGUOK, KCNAB2, BCAS2, PPP1R16B, C15orf62, TTC32, BNIP3, LIN7C, RSAD1, GOLGA3, CTPS2, HNRNPK, VDAC3, CD68, SLC2A5, COA6, PSIP1, RPS7, RPL34, STAG1, HIVEP2, PTPRE, HEXA, DCP1A, TIA1, MCM4, UBE3B, TRAP1, ZNF670, STXBP3, MRM2, FBXO28, GPATCH1, MAD1L1, GPATCH3, DDX54, HERC1, EXOSC10, SP3, ZNF350, PSMC2, HDAC9, COMMD2, CLK1, PSAT1, GNPTG, H4C3, NEK4, CPSF6, TBCCD1, RBM5, RPL10A, KBTBD4, TRDMT1, GNG14, RAB22A, CD248, NPY, RPL7A, NBN, ABCF1, EIF2S2, NUP35, ABI1, H2BC17, GPX1, MRPS14, CYTH1, RPS9, DRAM1, RBM28
Column: mmc1.xlsx-1kb-Gene_Name

Paper: PMC11017790 (part 2 of 3)
